Paper: PMC8672788
Source: Rummagene, which extracts columns of genes from supplementary tables. Genes are given as human symbols even where the study used another organism, and not in the table's order.

Column: ACEL-20-e13504-s008.xlsx-Foglio2-gene_ID
Caption: Table S3 and 698 by SNCA's overexpression (85% of which were coding genes, Table **S4**)  Table S4  Click here for additional data file
Genes (781): ORC2 FOXO1 SHANK1 NANOGP8 PCSK6 PPM1G SPOPL CCDC88C FGFRL1 ADAM20 TMEM120A EMC2 PPP2R1B EPHB4 LRRN2 NVL CELF6 STX1A CADPS GJA1 ABTB3 FAIM2 COL1A1 U2AF1L4 NEK11 ACTL6B MUC1 HNRNPF DKK2 AP5B1 NRP1 IGSF1 NID1 CNTN1 FBXO15 LRP1B DGKB L3MBTL4 POPDC1 ADAMTS19 PGM1 ATCAY MZF1 TDP2 GPR37 SLC7A5 DNER VIM PHLDB2 CDC14A PAK5 CYTH3 MED27 CBFB AGTR1 TAMM41 JAM2 CPLX2 KCNMB3 CDKN1A MROH7 CORIN STAC ITGB1 MAST4 CSRP1 ATP7A TRAF5 MAPT PTGFRN RAMP2 SAP30 VGLL4 CHRM1 CSRP2 SPRY1 CNTNAP4 KCNQ2 LHPP SRGAP3 BEST1 CADM3 ZC3H11B ARL1 EPHA10 SLC18A2 NSG2 MYT1 FBLIM1 CRMP1 ATOSB CNN2 PABPC1L KCNJ14 CAMKV SQLE TGIF2 PPP1R13B KIAA1217 PTPN3 B4GALT6 STOX1 ZNF804A DSCC1 P4HA1 SOX9 PARP9 PHIP TRAPPC4 PTPRE TMEM198 DOCK9 SH2D3C KLHDC9 RPL22L1 PACS1 TARBP1 ZNF354A GSPT2 TVP23C-CDRT4 FAXDC2 BNIP3 RELN PAQR3 BSCL2 RSPO4 COXFA4L2 CCT6A PTCH1 TPST1 RGL1 GAD1 CFAP77 GH1 TSPAN11 TCN2 DPYSL5 ADHFE1 GSTT2 SLC35D4 PTPN14 SFRP1 EZR PRKCA ANTXR1 LTBP1 RUNDC3A TACC2 ARGLU1 OPRM1 CDKL5 SMARCA2 ZNF583 IGSF21 CDHR1 LUM ELOVL2 APTX NEK10 FZD7 TMEM145 CYB5D2 FGF11 OLFM1 MRM1 ACSF2 ATG16L2 PLS1 SRGAP2C ARHGAP29 MRPL38 SH3RF1 DPM3 CXCL12 HGF STIMATE-MUSTN1 NHS SRRM4 GDAP1L1 CDC42EP2 ZNF260 FGGY EPB41L5 CARMIL3 RSPH14 TAF7 ATP6V1G2 TXNRD2 FAM135B ZNF197 NFASC JUP PRSS12 ARHGAP33 FSTL1 GNG12 NAPRT KCNB1 ZNF529 CDK3 MMP2 UQCR11 PPFIBP2 SIX2 ATG101 CHD5 H3C13 IQCC LHFPL3 PRKG1 SMARCA1 RIMS2 CETN3 GRB14 APCDD1 CNNM2 C7 CXXC4 ANKRD13C ABCA12 EPB41L4B ST8SIA3 SMIM18 ANK2 HMCN1 ARHGEF10L TSPAN32 TMEM121B TTC9B PACRG ERI1 CBLN4 CNTNAP3B ADAMTS13 NIPAL4 CNGB1 PI4K2A LIMA1 MAP3K1 CHGA FBXW5 DKK1 SRRM5 TNS1 HACD1 ZDHHC22 CCDC24 NCK2 FRAT1 FDXR MAP2K4 DNLZ CAST TRIB2 ACVR1 CATSPER2 RSKR CCDC177 CRBN TUNAR SCN9A SCML4 UQCRHL SCRT1 BRMS1L GUCA1A GFRA3 PDLIM7 LARGE2 STMN3 PPP3R1 CABP7 RAB11FIP4 PXDN POGLUT3 TNS3 SKIL SAMD4A FERMT2 ST6GALNAC3 ZNF536 SNX24 NRG1 METTL16 KIAA0513 FRAS1 PMF1 ELAPOR1 WASF3 ADAM23 SSH2 GEM EGLN1 P2RY6 DYNC1I2 SLC35A3 ZNF879 NIBAN1 CRHR1 SPRY2 ZNF23 MYRIP PKD2 ZNF584 ZNF738 PTN SIK2 CDC14B ZNF257 GRAMD1B UNC80 NFATC4 CACNG2 TRIO AJAP1 AHNAK KCNC1 AHRR CFAP418 ASPDH THBS4 RAPGEF3 KCNA3 NOTCH1 TSPYL2 EIF4A3 PCSK2 SULF2 PCDHGA8 DRC3 SYDE1 CACNB1 RBFOX1 RAB3C NUDT1 PIGB EOLA1 AMOTL2 COL4A2 PTPRD ZNF33B CELF3 ID4 FLNA AP2S1 PRICKLE1 ADAMTS7 SMO CLVS2 TIFA DDR1 IGF2BP1 CNTNAP2 POGLUT1 PCBD2 KATNAL2 DLG3 CHRNB2 HLA-C PCDHGA1 ADRA2C HYLS1 LGR5 HPCAL1 NAV2 SCG3 POU2F2 TMED5 ABCB4 KIF1A ITPA BBLN REC8 PARP3 FOSB FBN1 ISG20 EGR1 UNC5A SNX16 PCDHB7 TNFAIP2 EXPH5 NID2 STMN4 ISOC1 UNC79 ZNF14 SERTM2 GLCCI1 TMEM151B S100A11 SEMA5A SELENOW SUSD4 ESAM RCOR2 ENG AK4 ST8SIA2 SYT4 BICC1 NOCT PLEKHG4 ICAM1 TRIM71 KCNK9 TRAPPC9 GNAO1 BNC2 CPSF4 NOTCH2 EIF5 TIMCC REST OPRD1 TRIM5 GPR19 ARID4B TCAP ICA1 GRM7 ANTXR2 RIMS4 RBPMS DPYSL3 POP1 MIF NPAS4 NECTIN2 ASTN2 CDK11A ZNF202 ABHD1 STK25 ASB7 USP35 PTPRN NPIPA7 VIPR2 PLAA DPP6 TXN TRPV1 FMC1-LUC7L2 INA TAS2R46 SEPTIN6 ANXA2 STRC ODF2 ARHGAP36 TMEM184B RNF38 PRLHR ELFN1 PPCS NAP1L4 DTX2 KCNJ9 FAM181B PLCH2 RNF152 ENOX1 ISL2 HAUS4 ZNF709 LDLR ZNF587 STARD8 ARHGAP31 NCOA7 FERRY3 HEG1 TRIM39 CSRNP1 NOS1 CAT SYNPO2 REEP4 ROBO2 GABRB3 B4GALT1 NOTCH3 CDC40 OSGIN1 FN1 LAMP5 KCTD6 SYT9 ZNF219 ZNF740 CALD1 ADAMTS17 VLDLR STXBP5L ZNF114 SERTAD3 GPR155 DCPS RRAGC FYTTD1 NECAB1 PPFIBP1 MRC2 NEDD1 ADAMTS9 LRP4 ACAD10 BSN FOS MAP6 RORB PALS2 SELENOS SULT1C4 LOXL2 TIMP1 TMEM182 ITPKB PARVA NECTIN3 ABHD14A-ACY1 ZDHHC8 BBS1 RNF207 PRPF38B CKMT1B VCL ZNF624 EGFR STON2 FOCAD RSPH3 TRIM17 STK17B SCN8A MARCHF4 UBE2H ALK FAM193B UNC13A HGH1 ADGRE5 VCPIP1 HYOU1 CFAP44 PGRMC2 BAHD1 LRRTM1 LUZP2 ADAMTS14 HK2 CABCOCO1 ARL4C NELL1 RARB MTMR11 PIGL FRMD4B LRRN3 RNF212 GNG3 DDX28 SMARCA5 SEMA4A CCDC183 PHF21B ZSCAN25 COL5A1 SRCIN1 GLB1L KCNC3 TPBG RTL1 PLCE1 CADM2 SNRPD3 ZBED8L SLC6A2 ZNF419 FAM91A1 LRRC7 GRM8 F8 SGK3 TMEM178B KIAA1671 WDR36 PCDHA10 BNIP3L PI15 SCN3B ZNF385D ARC PRPF38A SEZ6L ZNF582 WWTR1 CNTLN PPM1E TIMM17A UBL4A DSE DDT SYT17 SEPSECS PDK1 IGFBP3 ASCC3 GALNT2 TCF7L2 PON2 CHST11 GPR158 TOM1 TIA1 ITGAV PDGFRA LPP XYLB ST6GAL1 HLA-A CDH11 PCDHGB5 ATP2B1 AGBL1 PHACTR1 CARMIL2 VSTM2A POGLUT2 PSTPIP2 LINS1 ABHD12 TXNDC5 LGALS3 TNFRSF13C QKI SLC9A5 PARP6 PCDH1 METRNL NTM SYT2 SIX6 KIAA0408 ITSN2 LDHA PAQR5 HSPB1 GIN1 CACYBP ADGRB2 MSTO1 RREB1 NRP2 ELAVL3 KSR2 SEL1L3 NPTN VCAN JMJD7-PLA2G4B ARHGAP6 ETV3 SLC25A53 IARS2 SYP FLNC ZCCHC24 YJEFN3 ZNF404 C22orf39 CNTROB BACH2 NAF1 NAP1L3 GREM1 AGRN IBA57 ADCYAP1R1 CHIC2 LSR MAPK8IP2 SGCE ZBTB41 ZNF263 TSSK3 EMILIN1 NNAT FAT4 KIFC3 PAX5 CDKN1B MTUS1 IMPDH1 ETS2 SLC35D1 MANEAL LNP1 SLC25A24 KIF21A FREM1 RNF121 GPN2 XKR7 RET TSPOAP1 RHOBTB3 L2HGDH SVIL GGH SYN1 CEP112 ITPR3 SMAD3 NEDD9 AMER3 C1orf116 SEMA3C SLC25A5 RPS6KA2 MTRF1 HSPG2 SLC6A17 NDNF PTPRG NPY SGSM2 PPP1R8 KIAA1549L COL6A2 PHF24 ERBB4 SLITRK6 CDKAL1 TUT1 ADM2 GRIK3 KIAA0319 PIK3R1 MGAT4B NPTX2 GNG11 LAMC1 SEZ6L2 PRR4 SLK ZC2HC1C GADD45GIP1 RGS16 AK8 TMEM169 RTN2 DOK6 LRRC8C ZNF843 TNC B4GALT4 EFR3A ANKRD29 KIF26A PCLO FBLL1 ELMO1 TMTC2 GRID2 SEMA5B PHF7 NELL2 ZNF793 MTCP1 CMTR2 CDK5R1 EPAS1 WLS RECQL5 C11orf96 PBX1 OGFRL1 EFCAB11 GRIN1

Column: ACEL-20-e13504-s008.xlsx-Foglio2-gene_name; ACEL-20-e13504-s022.xlsx-SNCA-SNCA
Caption: Table S3 and 698 by SNCA's overexpression (85% of which were coding genes, Table **S4**)  Table S4  Click here for additional data file
Genes (785): KIAA0408 EPHA10 KIF21A GPN2 BNIP3L RUNDC3A ST6GAL1 DYNC1I2 SMARCA5 FBXW5 KIAA0513 AK4 TMEM145 TACC2 CDKL5 PPCS LRP4 ADAM23 GEM TRIO EMILIN1 FLNC NAP1L4 AP5B1 ZNF843 EFR3A ZNF879 IGSF21 UNC13A RNF121 LRRTM1 TNC POGLUT3 NOTCH3 GPR155 CFAP44 RCOR2 ZCCHC24 CXCL12 DRC3 CCDC183 ADAMTS14 IARS2 ADGRB2 SUSD4 NECAB1 C22orf39 SCRT1 LHFPL3 CETN3 MANEAL VLDLR CHGA KIF1A GRB14 RIMS2 GJA1 TNS1 FERRY3 GADD45GIP1 GLCCI1 AMOTL2 IQCC SIX2 TSPAN11 KCNMB3 CHRNB2 GRM7 PPP3R1 BRMS1L MIF TRAPPC4 JMJD7-PLA2G4B ANXA2 FRAT1 CXXC4 ADM2 MSANTD3-TMEFF1 VIM VCPIP1 SHANK1 TBCE VCL STRC BSCL2 TMEM121B TSPOAP1 PCLO MRM1 TUNAR HYOU1 NELL2 KCNB1 SMARCA2 BAHD1 METRNL CAMKV REC8 ENG RET IGSF1 SULT1C4 FAM181B FAIM2 OGFRL1 SH2D3C SEPSECS NPY NEDD1 P2RY6 ZNF587 SLITRK6 HGH1 PLS1 NEK11 PRR4 FGGY ACSF2 FAXDC2 ITPA TARBP1 DTX2 KIFC3 SCG3 DPYSL3 NVL SLC18A2 SLC25A24 ADGRE5 TAS2R46 GH1 PTN FMC1-LUC7L2 BEST1 TIMCC CRMP1 ATG16L2 POP1 THBS4 PTPN3 VCAN ZBED8L STIMATE-MUSTN1 TXNRD2 PPP1R8 TNFRSF13C GGH FBLL1 ZBTB41 CBFB ANTXR1 TIMP1 HACD1 APTX LRRC8C NTM SSH2 ACVR1 NAV2 SMIM18 SLC35D1 CSRP1 AMER3 EIF5 PDLIM7 LSR SMO NRP1 CLVS2 RNF38 SYT9 DDR1 PTGFRN SERTAD3 KLHDC9 APCDD1 NIBAN1 ADAMTS17 PRKCA ZDHHC22 L3MBTL4 CALD1 ZNF33B TMEM151B ODF2 ZNF263 PLCH2 CEP112 ZNF740 ERBB4 FBN1 DKK1 CNGB1 NSG2 ADAMTS9 RRAGC ANKRD13C TIA1 TPBG RAMP2 PCBD2 SMARCA1 L2HGDH PARP3 SLC25A53 ESAM PDGFRA DPYSL5 QKI CYB5D2 MTRF1 CPLX2 SRGAP2C ISOC1 TCF7L2 ASPDH CNTNAP4 SYP CARMIL2 NPIPA7 ABCB4 PPP1R13B NPTX2 PRKG1 PRSS12 RGS16 OLFM1 SYDE1 ACTL6B SLC25A5 KIF26A LRRN3 PHF24 ZNF529 LINS1 PCSK2 ARHGAP29 ST8SIA2 MARCHF4 HSPG2 INA ITGB1 ZNF626 CRBN LAMC1 MTCP1 FAM135B HMCN1 ST6GALNAC3 NFATC4 FBXO15 STMN4 CADM3 LDLR SEZ6L2 HAUS4 AK8 BSN GFRA3 DSCC1 IBA57 ARGLU1 NANOGP8 FAM193B MUC1 RAPGEF3 LOXL2 IGFBP3 ARMCX5-GPRASP2 AJAP1 PHLDB2 CDKAL1 TGIF2 ELFN1 ZC3H11B TRIM17 NHS TMEM182 VSTM2A CNNM2 NEDD9 DCPS PRLHR PAQR5 ISL2 CCDC177 ATOSB MTMR11 PRPF38A PCDHGB5 REST HSPB1 PCDHGA1 UBL4A TRIB2 HNRNPF SEMA3C SLK SLC9A5 CDK5R1 PTPN14 HLA-A DDT ZNF804A PKD2 NNAT CKMT1B PGM1 ETS2 NPAS4 KIAA1671 CNTN1 NECTIN3 SCML4 HPCAL1 GRAMD1B NRP2 PBX1 PDK1 TOM1 FOS HLA-C EIF4A3 UQCRHL ABCA12 DKK2 SYN1 PMF1 RECQL5 CADPS PARP6 TIFA CDK3 CRHR1 GPR37 FRAS1 CDC14B CABP7 MAP6 ARHGAP6 C7 GREM1 CHRM1 KCNC1 PCSK6 COL5A1 TMED5 ITPR3 ZNF202 MYRIP COXFA4L2 NOTCH1 USP35 ITSN2 PPFIBP2 KSR2 TDP2 STXBP5L BNC2 TCAP ARHGAP36 RORB ABHD12 SEMA5A SLC7A5 NCOA7 TMEM120A TMTC2 SGCE ADAMTS7 STOX1 CNN2 DPP6 LARGE2 RSKR ARHGEF10L ZNF709 GNG11 TRIM39 ELMO1 CDH11 TCN2 PLCE1 SGK3 HYLS1 PGRMC2 ZNF114 SPOPL PLEKHG4 EOLA1 KCNJ14 TRAF5 ZNF583 ZNF385D CDC40 EPB41L5 ACAD10 HGF B4GALT4 ZNF260 STARD8 PHF7 KCNQ2 AHRR ZSCAN25 ZNF404 OSGIN1 RNF152 POU2F2 CSRNP1 TIMM17A ARHGAP42 PON2 ROBO2 MED27 SEL1L3 POGLUT2 IGF2BP1 AGTR1 SELENOS ADAMTS13 CCDC88C CNTROB GRID2 P4HA1 BBS1 SLC6A17 MYT1 SLC35D4 GPR158 CACYBP HK2 TRIM71 NUDT1 AP2S1 NOS1 S100A11 PABPC1L SULF2 MMP2 UQCR11 LIMA1 SRGAP3 LRP1B TSPYL2 UNC79 RNF212 LPP CAST RSPH3 RIMS4 DNER RTL1 FZD7 FDXR ABHD1 ARHGAP33 TRAPPC9 MRPL38 BACH2 FAT4 ABHD14A-ACY1 NDNF SRCIN1 PRPF38B ASCC3 TVP23C-CDRT4 LUM COL6A2 KATNAL2 KIAA0319 ANTXR2 NEK10 FREM1 GLB1L DOK6 SIX6 C11orf96 FLNA SAP30 NPTN TAMM41 GSTT2 BNIP3 KCNA3 ARID4B PPM1E MAP3K1 AGBL1 EGLN1 DSE NOTCH2 FOCAD PTPRN SEZ6L SRRM4 SVIL ORC2 TMEM169 ANK2 NAP1L3 PI15 ZNF582 VIPR2 CARMIL3 ETV3 PARVA PIK3R1 FSTL1 POPDC1 ARL1 RPS6KA2 SH3RF1 PAQR3 JAM2 PCDHA10 WDR36 EZR TMEM198 NAF1 DNLZ ABTB3 ARHGAP31 CFAP77 ARL4C SCN9A JUP KCNK9 SKIL ISG20 RSPH14 FERMT2 ATG101 ID4 CACNB1 PTPRE RAB11FIP4 EPHB4 ATCAY NRG1 ZNF354A METTL16 ZDHHC8 BBLN CATSPER2 WWTR1 LAMP5 EPAS1 PTPRD RTN2 ANKRD29 EFCAB11 SAMD4A SRRM5 CHST11 GRIN1 NIPAL4 SYNPO2 PCDHB7 LRRN2 RPL22L1 PHIP CDC14A PPP2R1B CPSF4 GRM8 CDKN1A RNF207 ICAM1 ARC LNP1 SLC35A3 MAST4 GNG12 NOCT SYT17 DLG3 GNG3 TPST1 PPM1G SEMA4A CBLN4 CMTR2 EGFR RBFOX1 LDHA CABCOCO1 ZNF257 PCDH1 ITGAV RBPMS GABRB3 LGR5 YJEFN3 PLAA NID2 ZNF738 EXPH5 C1orf116 ST8SIA3 SIK2 ZC2HC1C GPR19 OPRM1 DDX28 CDKN1B PAK5 AGRN SNX16 TAF7 ZNF419 ZNF14 CELF3 LRRC7 LUZP2 RARB CHIC2 SNRPD3 VGLL4 SCN3B FN1 B4GALT6 UNC80 U2AF1L4 RELN SYT4 GALNT2 ELAPOR1 CSRP2 TUT1 CDHR1 NID1 BICC1 DPM3 TXN FGF11 CADM2 PHF21B GUCA1A MGAT4B SELENOW PACRG PHACTR1 RREB1 KIAA1217 FOXO1 MROH7 DGKB UNC5A TMEM184B COL4A2 PCDHGA8 NCK2 PXDN ADCYAP1R1 GDAP1L1 AHNAK NELL1 SYT2 PIGL FAM91A1 ASTN2 PTCH1 PACS1 GRIK3 UBE2H XKR7 CORIN GNAO1 PPFIBP1 ERI1 CCDC24 CHD5 SPRY2 ZNF624 POGLUT1 PRICKLE1 ELOVL2 TXNDC5 FYTTD1 CACNG2 CNTNAP2 TNFAIP2 KCNJ9 MRC2 TRIM5 COL1A1 FGFRL1 ZNF197 NFASC ZNF23 PAX5 KCTD6 CAT DOCK9 STAC MAP2K4 ATP7A ENOX1 ATP6V1G2 SCN8A LGALS3 NAPRT RSPO4 HEG1 STX1A CELF6 TMEM178B ZNF536 ZNF584 ZNF219 RHOBTB3 SNX24 PIGB SERTM2 TRPV1 ICA1 STON2 H3C13 MAPT SEPTIN6 GIN1 RAB3C CCT6A CNTLN GSPT2 RGL1 LHPP B4GALT1 ADRA2C TNS3 ATP2B1 KCNC3 ADAM20 F8 STMN3 MAPK8IP2 EPB41L4B XYLB SGSM2 OPRD1 STK17B ITPKB WLS ALK ELAVL3 TSPAN32 SFRP1 MTUS1 NECTIN2 IMPDH1 PTPRG CDC42EP2 TTC9B STK25 EGR1 ADAMTS19 REEP4 FOSB MSTO1 SMAD3 CNTNAP3B SPRY1 CFAP418 PSTPIP2 FRMD4B PARP9 GAD1 CYTH3 EMC2 MZF1 ADHFE1 CDK11A TSSK3 ASB7 ZNF793 SLC6A2 PI4K2A SOX9 SQLE WASF3 FBLIM1 LTBP1 KIAA1549L SEMA5B

Column: ACEL-20-e13504-s022.xlsx-SNCA-AS1-SNCAAS1; ACEL-20-e13504-s019.xlsx-Foglio2-gene_name
Caption: 85% of genes are correlated with aging, specifically 85% for SH‐SY5Y‐SNCA‐AS1 (Figure 3a, Table **S11**)  Table S11  Click here for additional data file
Genes (585): KLHL13 TFPI SYNJ2BP-COX16 CPLX2 FAM222A FEZ1 NID1 HGH1 CPOX ZCCHC24 STK11IP ZDHHC22 ITPR1 NDRG4 IGF1R PAX5 HOXC11 PCSK2 LMO1 FAM219A GGCX TRIM29 WWTR1 NRP1 IGSF21 CTNNA1 FN1 VIM USP28 UNC13A TAS2R46 BTG2 ARVCF PPP1R3C H4C13 ARSK SLC6A11 PTPRN TVP23C-CDRT4 NME1 NCAM1 ZGPAT INPP5F LMLN SFRP1 FOXO1 NT5DC2 DSG2 EPHA10 RADIL RPS17 ELN USP18 DGKK ROBO2 PCDH1 PACS1 CHRNB4 RGS4 CNGB1 ARL3 CHD5 CREB3L2 CLPP ZC3H12C XKR7 TLN2 ELFN1 RORB B3GALT5 EGFR GNG12 TMEM39A EPHB4 GNG3 DOK3 DRD2 PPFIBP1 BAHCC1 SOHLH2 PPP2R2C PPFIBP2 MAP2 ADGRB1 FAM135B RAB3C AHNAK2 ACVRL1 ATP5MC3 VCAN KLHDC9 TBX18 SCN3B SLIT1 CHGA CDH2 IRS2 TEAD2 PTPRN2 MANEAL AMOT CENPO IQCN RHOB ZDHHC11B UNC5C PTPN14 SVIL LGR5 RIMS2 IZUMO4 NSG2 ALPK3 CGN SYT9 CHGB TENM3 SLC6A17 VSTM2L NEFM DLK1 NEBL FAM13C LINGO1 TMTC2 CELSR1 MUC20 LIMA1 ATP1A3 CNTN6 ST8SIA1 GAREM1 ABCA12 TPPP3 FAM89A PDGFRA EPB41L4B PDE10A ZBTB2 HAND1 ABCC6 RUNDC3A SHANK2 CADM2 NR4A1 GABRB3 HMGCR AHNAK C11orf96 CHRM1 TBC1D30 RET GPR68 TMOD2 ANTXR1 ACOT7 RNF212 TENM1 NEXMIF SULT1C4 SPOCK2 JAKMIP3 EML1 IFT22 RASSF8 GOLGA7B KCNA3 KIF5C HIVEP2 ANK2 AMER3 ST6GAL1 NFASC RELN ARHGEF10L FLNA RGS7 FYRD1 ADAMTS9 CACNG2 SYT17 SLC46A1 PKMYT1 TMEM130 ZNF75D ARRDC4 PSTK NPTX2 GLCCI1 GRIN1 PARVA AGBL1 TCAP SHANK1 FGFRL1 LEMD2 GPX8 NOTCH3 CYP27B1 CHST15 REC8 ROR1 LRRN2 NNAT COL3A1 RUSC2 MXD4 STK3 SLC18A1 H4C3 MYT1 ANGPT2 KCNK9 STMN3 DOK4 ADAM12 PTPRK PTRHD1 KCNT1 GLIS2 NAV2 NR2F1 SYK DDAH1 KIAA0319 AMOTL2 LRP4 EGR1 SRRM4 NACAD ARC VCPIP1 MUC1 ZC3HAV1L STK17B GNAO1 ERBB4 CABP7 SCML4 TAB2 NXPH1 FAM167A PTGS2 RD3 MAP6 PDZD2 DKK2 SCAMP5 LRFN2 BHLHE40 ITPKB CHRNA7 COBL CLU DPYSL3 CDC14A APLP1 ADAM8 INSIG1 GALNT13 PEDS1-UBE2V1 AK8 TUNAR MRPL33 RAC3 WLS SPRY1 SEZ6L ATP6V0D1 B4GALT4 MTMR12 LAMA4 CREBRF JADE2 CRIP2 CYTL1 NDUFA11 RBPMS MRC2 TNIP2 H2BC21 RYR2 FAM81A GYS1 CBLN2 TPBG KCNB1 GPBAR1 COL1A1 CKMT1B DLGAP3 GH1 TPPP H3C8 DBNDD1 CNKSR3 NEFH ABAT NKX3-1 TOX3 FZD7 FRMD6 NAP1L3 NSG1 LRRTM1 OLFM1 ADGRG1 BRSK2 PCBP4 FAM241B PPP1R13B ZNF44 DCLK3 ETV6 CFLAR PRKCA TYW1B EGFLAM LPP NCAN DPP10 SULF2 KCNJ2 PHACTR1 WSB1 CD151 TEX264 SCG3 TNC LYN AP3B2 L1CAM KSR2 CADM3 BSN RARB RRM2 DPP9 RREB1 UNC45A GPR37 ZNF662 GRID1 MAB21L2 SMIM18 ASAP1 LPAR1 FREM1 TNIK HPCAL4 GPR158 S100A11 LFNG ARHGAP42 CCDC88C CNTNAP2 NEURL1 CNTNAP3B C1orf116 NELL2 TRIM67 PTGER2 NHERF1 ST8SIA3 ATCAY TMEM178B SERTAD2 VAT1L GLRA3 RIMS4 GPR161 UNC5A SLC24A2 EFNB2 SYT7 TBX2 SYT3 DGLUCY SEZ6L2 SARDH GGN SFXN3 LHX9 CEBPB KCNQ2 HSPG2 NPIPB7 PPFIA2 ELP6 DKK1 MARCHF4 CNTN2 ICA1 QKI CRMP1 CADPS UNC13D EPAS1 MMP16 RPA3 BSCL2 REEP1 SLC8A3 STARD13 PDE3A APCDD1 GAD1 CFAP54 AKAP6 SLC43A2 TRIL NDUFS5 CARMIL3 GAP43 BASP1 REST NYAP2 ACVR1 FOS ADI1 ZSCAN31 PRSS12 SESN3 IGSF10 TTC9B ATP5ME RLF ITPR3 LATS1 DPYSL5 B3GAT1 SLC8A1 PTPRE SF3B5 PALM GNMT PLPPR4 NR2F2 FAM135A STRA6 YAP1 AQP1 PLCH2 MAPT TSPOAP1 MYO1E CNN2 B3GALNT2 RBFOX1 PRIMA1 LRRTM2 FBLIM1 CDH11 CACNA1D NCS1 GRID2 NPAS4 SYNPO2 GPR153 ADGRL2 EEF1A2 GRIK3 DNER OPRM1 ELOB SYP KIFC3 HSD17B10 UBXN7 RPH3AL DLG2 TRPS1 SYNE2 RSPO4 KIF26A IFITM10 CARTPT UNC79 CDH4 NR1D2 ADM MZF1 PTMS MMP15 CNTN1 NFATC4 HES7 TGIF2 TUBB3 ATP5MF NTRK2 SYDE1 MYT1L S100A10 GRAMD1B KCND3 COL16A1 ELAVL4 CACHD1 CERK TNS3 OPRD1 CLSTN2 ATP2B2 CORIN DOCK1 ATP7A PLPPR5 IGF2 SWAP70 CALY CDKN1B MAPK8IP1 ANK1 STC2 HMX1 EML6 FSTL1 LPIN1 RTN4R HMCN1 GRIK5 TNS1 KIAA1614 SOBP NFIA ARHGAP31 SCN9A GJA1 ADAMTS3 AQP10 HTR1E OST4 DISP3 CIMIP2A STMN4 NEFL UBE2QL1 VSTM2A HSPA12A CRYBG3 ABHD14A DHCR24 PLPP3 FURIN ADAMTS19 LAMTOR4 FAM131A TRIM9 UNC80 NRCAM OSGIN1 CXCR4 SORBS2 SEZ6 LTBP1 MROH6 GFRA3 RPL27 FOXC1 ADGRG2 SLK SMAD3 OBSL1 THBS2 NFE2L2 CACNA2D2 FOSB ADCYAP1R1 GRIK4 ACTL6B DPP6 PDZD7 CLCN4 CCDC33 NOTCH2 RFTN1 LRP1B POPDC2 MYADM CELF3 ALCAM CPED1 PODXL C20orf204

Column: ACEL-20-e13504-s013.xlsx-details-TF
Caption: predicted using both the AnnoLnc2 database through the Gene Transcription Regulation Database database (Table **S2**)  Table S2  Click here for additional data file
Genes (264): APOBEC3B KMT2B IRF4 ZSCAN22 MYC SP5 POU5F1 CTCF BRD4 CLOCK LARP7 YY2 CTBP1 NANOG PRMT1 LMNB1 NELFE OTX2 FOXA1 CCNT2 HSD17B8 ZNF770 ETV5 DUX4 ZNF366 KDM5A E2F6 ZEB1 BRD2 KLF15 HMBOX1 RNF2 WT1 SMARCA4 ELK3 EGR2 NCAPH2 PHOX2B ZNF384 TP53 SP1 CHD1 SRF ZBTB48 E2F8 ZNF18 RCOR1 GABPA STAT4 UBTF SUPT5H FOXO1 MNT IKZF1 KLF5 INTS11 FGFR1 TLE3 KLF1 ERCC6 KLF6 NR2F2 SMAD1 SETDB1 NCOR1 CUL4A MBD4 EZH2 FOXP1 NFXL1 PRDM6 FOSL2 NRF1 RUNX1T1 SNAI2 ZBTB7A ZNF341 CXXC1 ETS1 SCRT2 ERG HOXB13 RBBP5 ARID2 MBL2 EGR1 PRDM10 JMJD6 USF2 FOXA2 SMAD3 SSU72 TEAD4 GATA3 SIN3A MAZ MTOR ZNF513 CDX2 MEN1 BATF3 HMGN3 NR3C1 ATF3 NFE2 SOX4 CHD7 NEUROG2 L3MBTL2 ZNF263 KLF4 PHF2 VDR PRDM1 IRF1 NFATC1 RXRA ELF3 TAF1 GLIS1 ZNF207 ZNF329 TP63 INTS12 RAG2 ZFHX2 CTCFL SP4 SIRT1 KDM2B YY1 STAT5A GLIS3 EP300 SS18 H2AZ1 HDAC2 CBX7 PCGF2 TFAP4 SMARCC1 PTEN TP53BP1 BPTF HNRNPLL ETV1 E2F1 SPI1 AMH ZNF316 MYOD1 DPF2 ELL2 KDM1A ZNF350 PKNOX1 AFF1 HEXIM1 KMT2A CAT GATA1 MYCN AR ZBTB42 CDK9 RING1 CBFA2T3 BMI1 FLI1 GFI1 CEBPB MITF CBX6 ESR1 TFAP2A ZBTB17 PGR ZFX CRY1 ELF1 MED26 MZF1 MCM7 CASZ1 SAP30 CNOT3 ONECUT2 SMAD2 TRIM28 ASF1A MECOM USF1 OGG1 ZHX2 MLLT3 RBPJ JUN TBP HOXA9 RELA PARP1 ZBTB26 STAT1 TRPS1 TFAP2C SFMBT1 POU3F2 SMC3 SREBF2 STAT5B CHD8 ZNF574 EHMT2 BRD3 NEUROD1 BCL11B CEBPA GATAD2A ARID1A PPARG STAT3 HIRA NUP98 PADI2 SP2 CREB1 PBX3 ZBTB20 PRDM9 MYOG REST ME1 NFYA MAX NOTCH1 PHF8 CBX8 PROX1 GLIS2 SCRT1 SMC1A KDM4A RAD21 GATA4 NCOA1 ZNF143 ZNF317 GATA6 HIF1A ZNF35 SUZ12 RUNX1 ZSCAN30 STAG1 MED12 SMN1 GATA2 SUMO2 MGA ZNF467 TAL1 PIAS1 JUND EGR3

Column: ACEL-20-e13504-s019.xlsx-Foglio2-gene_ID
Caption: 969 transcripts were affected by SNCA‐AS1's overexpression (82% of which were coding genes, Table **S3**)  Table S3  Click here for additional data file
Genes (587): RPL27 ATP1A3 RBFOX1 SCN3B VSTM2L RHOB CACNA1D NT5DC2 ADAMTS19 ZBTB2 ERBB4 NFATC4 SEZ6 MANEAL RPH3AL CD151 SMIM18 TPPP NNAT PRSS12 HAND1 MARCHF4 RBPMS TAB2 ELFN1 SLC43A2 PSTK ITPR1 TRIM9 GPBAR1 LRFN2 COBL SLC8A3 FYRD1 REC8 ADAMTS3 QKI SERTAD2 DSG2 PPFIBP1 TYW1B MRPL33 VIM CELSR1 FAM135B FBLIM1 NOTCH3 STC2 CRYBG3 TNIP2 SHANK1 TAS2R46 ARL3 TRPS1 LFNG BTG2 NR2F1 SLC6A11 C20orf204 CBLN2 ZNF75D HSD17B10 FAM241B NFE2L2 CDH2 NKX3-1 PHACTR1 LTBP1 CFLAR AK8 EGFR TBX18 FN1 VSTM2A NRP1 NACAD GNAO1 CENPO ABHD14A GPR161 MAP2 PKMYT1 GABRB3 LEMD2 MTMR12 ELOB SYP FAM131A JADE2 TMEM130 ABCC6 APLP1 SYDE1 LYN BSCL2 OST4 TPBG KIF5C PALM MMP16 LMLN NSG1 HTR1E CTNNA1 H3C8 GPX8 MAB21L2 ADGRG2 ITPKB NEXMIF SYK RTN4R CNTNAP3B ADGRB1 ATP6V0D1 SFRP1 ADAM12 MMP15 FAM13C ST8SIA1 UBXN7 FEZ1 KLHL13 NEFM NFASC CELF3 MUC1 CACNG2 RUNDC3A USP28 HSPA12A ELN CYP27B1 CXCR4 NAP1L3 GOLGA7B TTC9B LPIN1 TMEM39A DPP9 BRSK2 TENM3 GRID2 ARHGAP31 STARD13 ACVR1 SYNJ2BP-COX16 SHANK2 TNS3 INSIG1 CHGA OSGIN1 RLF ZC3HAV1L TUNAR NEFH IFITM10 COL3A1 IGSF21 PPP1R13B BHLHE40 APCDD1 SULF2 FZD7 KIFC3 ATP5MC3 CRYBG1 UNC45A RIMS2 B4GALT4 PLPPR5 DPP10 CORIN ZNF44 TNS1 ADAM8 NR4A1 ZGPAT KIF26A RSPO4 FREM1 ETV6 CERK PDE3A S100A10 ACVRL1 NR1D2 EPB41L4B LRRTM1 PTRHD1 MAPT B3GALT5 PTPN14 MAP6 PTPRN2 PARVA PAX5 KSR2 CEBPB NAV2 NHERF1 LRRTM2 AP3B2 PDGFRA ARHGAP42 ZC3H12C RASSF8 PTPRN FGFRL1 ANGPT2 GLCCI1 MRC2 ELAVL4 RYR2 CNTN2 TRIL SCN9A ARVCF SRRM4 B3GAT1 TCAP BAHCC1 BSN ALPK3 EML1 TGIF2 CADPS C1orf116 ELP6 SARDH MXD4 SCML4 SOBP S100A11 CHRNB4 L1CAM GAD1 ROR1 ST8SIA3 MYADM IQCN CPLX2 PCSK2 GJA1 ARSK CNGB1 SMAD3 COL1A1 KLHDC9 PCBP4 TBX2 PCDH1 YAP1 GLRA3 SLK TNC FOXC1 XKR7 CKMT1B UNC13D ATP7A CLCN4 KCNB1 RNF212 RADIL CIMIP2A UNC5C TOX3 SYT17 ASAP1 JAKMIP3 RARB OBSL1 PPP2R2C GEN1 GALNT13 EGR1 NPTX2 LGR5 HGH1 WLS ZSCAN31 GLIS2 ZDHHC22 CDH11 NEURL1 TPPP3 TSPOAP1 GRIK4 NEFL CPED1 TRIM29 GRIK5 RD3 DOK4 PLCH2 BASP1 MAPK8IP1 NDUFS5 FAM219A C11orf96 RREB1 SLC6A17 ARRDC4 LAMTOR4 AMER3 OLFM1 H4C13 HES7 RPA3 THBS2 SYNPO2 ST6GAL1 DOK3 ADAMTS9 GH1 RET SEZ6L CHRNA7 FOSB GRIK3 DPYSL3 ROBO2 SYT3 DCLK3 PRKCA SLIT1 MZF1 RFTN1 ADCYAP1R1 CREB3L2 REEP1 DLK1 NME1 PDZD2 CRIP2 ZNF662 VCAN HIVEP2 KIAA0319 TNIK PTMS PTPRE FURIN PLPP3 GNMT CALY ARC CPOX PRIMA1 WWTR1 CADM3 GPR68 DLG2 CGN EEF1A2 AHNAK2 ICA1 TEX264 H4C3 CNKSR3 HPCAL4 CREBRF AGBL1 EFNB2 NRCAM FOXO1 VCPIP1 DGLUCY NEBL SWAP70 NYAP2 DPP6 DOCK1 NSG2 MYT1 LHX9 CHGB GRIN1 GAREM1 UNC80 AQP10 LINGO1 ATCAY EPAS1 GNG3 DKK1 CCDC33 NTRK2 HOXC11 VAT1L ANK2 AKAP6 DLGAP3 CHST15 CDKN1B AQP1 CCDC88C STMN3 HSPG2 ATP2B2 STK11IP PTGER2 CDH4 FOS UBE2QL1 SLC46A1 LRRN2 CNN2 CADM2 FSTL1 PODXL ANTXR1 SF3B5 IFT22 INPP5F GAP43 FAM89A ZCCHC24 DBNDD1 FAM81A CLSTN2 SVIL PTGS2 KCND3 FAM167A STK17B WSB1 PEDS1-UBE2V1 TUBB3 NOTCH2NLA KCNQ2 MUC20 CABP7 DGKK KIAA1614 STMN4 SLC24A2 CARTPT PTPRK UNC13A EPHA10 ALCAM KCNA3 TENM1 SYT7 NOTCH2 ITPR3 NXPH1 HMGCR RIMS4 FLNA RGS4 SORBS2 SESN3 CLU SCAMP5 GRID1 CNTN1 PDZD7 B3GALNT2 ADGRL2 MROH6 GNG12 CARMIL3 ACTL6B SULT1C4 TRIM67 NCS1 GYS1 TMEM178B LRP1B DNER FAM222A TLN2 ABAT AHNAK IGF2 IRS2 DKK2 GPR37 LPP PPP1R3C ANK1 CHRM1 NPIPB7 LMO1 ABCA12 ARHGEF10L H2BC21 RELN NFIA TFPI NCAN NDRG4 ACOT7 CACNA2D2 CDC14A KCNT1 SFXN3 RAB3C RRM2 CFAP54 IGF1R CLPP NID1 PLPPR4 OPRD1 NDUFA11 SOHLH2 AMOTL2 PPFIBP2 USP18 HMCN1 DRD2 SPRY1 CACHD1 OPRM1 SEZ6L2 POPDC2 SPOCK2 UNC79 HMX1 EGFLAM DPYSL5 SLC8A1 GPR153 ATP5MF LIMA1 LRP4 GGN TMOD2 DHCR24 NCAM1 PACS1 RUSC2 RAC3 LAMA4 CRMP1 TMTC2 RORB SCG3 NR2F2 KCNJ2 MYO1E SYNE2 IGSF10 ADM NPAS4 GFRA3 CYTL1 GGCX REST TEAD2 SYT9 IZUMO4 STRA6 ATP5ME DISP3 TVP23C-CDRT4 PPFIA2 EML6 KCNK9 DDAH1 AMOT LATS1 RGS7 TBC1D30 ADGRG1 GRAMD1B ADI1 ZDHHC11B SLC18A1 CHD5 MYT1L NELL2 STK3 LPAR1 UNC5A EPHB4 CNTN6 GPR158 FAM135A CNTNAP2 FRMD6 COL16A1 RPS17
